Paper: PMC10806268 (part 104 of 167)
Source: Rummagene, which extracts columns of genes from supplementary tables. Genes are given as human symbols even where the study used another organism, and not in the table's order.

Column: mmc5.xlsx-h_all_v2022_1_Hs_symbols-Unnamed_367
Genes (524): ABCG4, ABHD17B, ACAT1, ACSF3, ACSS1, ACTN4, ADAM9, ADCY10, ADIPOQ, ADNP, AJAP1, ALDH4A1, ANG, ANGPTL3, ANKRD17, ANKRD6, ANO1, APOA2, AQP11, ARC, ARF6, ARHGAP11B, ARL8B, ASB4, ASH2L, ATAD3A, ATF6, ATOH1, ATP5MGL, ATP6V0B, AXIN1, BAD, BAG2, BAG4, BARD1, BAX, BBS2, BCL2L1, BCL2L2, BCL6, BCR, BDKRB2, BDNF, BECN1, BEND3, BID, BIRC3, BLOC1S6, BMP2, BRD1, BRMS1, BRPF1, C4BPB, C5, CA2, CACNA1C, CACNA1S, CACNB3, CACNG4, CALHM1, CAMK1, CAPRIN2, CAPZA2, CAPZB, CASP6, CASP8, CATSPER3, CAV1, CBX4, CCDC187, CCDC57, CCL11, CCL13, CCL16, CCL21, CCND2, CD2AP, CD4, CD74, CD86, CDC42BPA, CEND1, CEP152, CEP43, CEP89, CFAP44, CFAP99, CHMP2B, CHP2, CHRNA10, CHRNA9, CHUK, CLASP1, CLVS2, COG7, COLQ, CPN1, CX3CL1, CXCR2, CYP2C9, CYP39A1, DCHS2, DDIAS, DDN, DHX32, DNAJC1, DRD2, DRG1, DYNC1LI2, DYNLRB1, DYRK3, E2F5, EDN3, EIF2AK2, EIF3B, EIF3CL, ELAVL4, ELP5, ENG, ESCO1, EXOSC5, F8A3, FABP5, FAM13A, FANCD2, FBXO5, FCGR1A, FES, FFAR4, FGF1, FGF5, FGFR2, FKBP1A, FLNA, FLOT2, FN1, FNDC3A, FOXA1, FOXG1, FOXK2, FOXO4, FPR2, FSHB, FTO, FYN, FZD1, FZD4, GALNT7, GAPDH, GGT5, GHRL, GJA1, GNAT3, GNPTAB, GP1BA, GPC1, GPC2, GPI, GPM6B, GPR15, GRB14, GRB2, GRIA1, GSK3A, GSN, GSTP1, GSX1, GTF2H1, GXYLT1, H4C15, HAPLN4, HAVCR2, HCAR2, HCRT, HDAC2, HERC6, HERPUD1, HEXB, HHEX, HIF1A, HIPK1, HIPK2, HMX2, HNF1B, HNRNPH1, HOMER2, HOXC10, HPCA, HRG, HSD17B12, HSP90AB1, HSPG2, IDH1, IFFO1, IFIH1, IFIT1B, IFNA16, IFNA2, IFNA7, IGF2, IL10RA, IL11, IL12A, IL12B, IL15, IL1B, IL4, ILF3, IMMP1L, INF2, INPP5D, INPP5F, IP6K1, IQGAP1, IRS1, ISL1, ITCH, ITGB1, ITGB1BP1, ITPR1, ITPR3, JAK2, JAM3, JMJD8, JPH4, KANK2, KAT2B, KCNC4, KCND2, KCND3, KCNJ12, KCNJ6, KDR, KIF1B, KIF23, KIF26B, KIF4B, KIT, KLHL6, KLRK1, KRT13, KRT2, KRT86, LAMA2, LBP, LDLR, LETM1, LGALS16, LGALS9, LHX2, LIME1, LIMK1, LMO1, LPXN, LRP6, LRRK1, LTC4S, MAB21L1, MACROH2A1, MAMSTR, MAP1B, MAP2K6, MAPK1, MAPK8IP1, MARCHF9, MBIP, MCM7, MCOLN1, MCTP1, MED11, MED19, METTL17, METTL3, METTL8, MINAR1, MMP14, MMP17, MMUT, MR1, MRPS27, MT-CO1, MT1HL1, MTF2, MTOR, MUC1, MYL2, NABP2, NANOS2, NAT10, NCK1, NCOA4, NCOR2, NCSTN, NDUFA7, NDUFAB1, NDUFS2, NDUFS7, NEDD4, NEFH, NFATC1, NFKBIA, NFKBIZ, NIN, NKAIN1, NLGN1, NOCT, NOG, NOS1, NOS3, NPM1, NPTN, NR1H2, NR2E1, NRAS, NSMCE2, NTRK2, NUDT17, NUP214, ODAD2, OPRL1, OR1D4, OR1L6, OR2J1, OR2Z1, OR4C6, OR4D6, OR4F29, OR4N4, OR5AK2, OR5C1, OR5K2, OR6B2, OR6T1, OSGIN1, OTOF, OTP, PACSIN1, PAK2, PALLD, PANK2, PANK4, PARM1, PCNT, PDGFRL, PELO, PELP1, PEX14, PGK1, PGM5, PIGH, PIGM, PIGW, PIM1, PIP4K2C, PIWIL2, PLCG1, PLN, PLPPR4, PLSCR3, PLXNB1, PNLIP, PPP1R37, PPP3R1, PRDX1, PRKAA1, PRKAA2, PRKAR2A, PRKCA, PRKCB, PRKCZ, PRKD1, PRKG1, PRKN, PSG9, PTEN, PTPN1, PTPN13, PYCARD, RAB11FIP3, RAB18, RAB22A, RAB3GAP1, RAB5A, RAB6B, RAE1, RAPGEF5, RASGRF2, RB1, RCC2, RCOR1, REN, RGPD2, RHBDD1, RHOBTB3, RHOG, RIMS1, RIMS2, RIPOR2, RMND5B, RNASE10, RND1, RNF26, ROCK1, RPL36A, RPL37, RPS6KA1, RRAD, RRAS, RRP1B, RSRC1, SAMD4A, SATB2, SCAF8, SCGB1A1, SCN4B, SENP1, SEPTIN6, SERPINB1, SERPINF1, SETD3, SF3B6, SFPQ, SH2B2, SH3GL1, SH3GLB1, SHH, SIAH1, SIPA1L1, SIPA1L2, SIRT5, SLC12A3, SLC12A6, SLC23A2, SLC4A11, SLC4A7, SLC6A8, SLC8A1, SLK, SMAD1, SMARCA4, SMC3, SMG5, SMG9, SNCA, SNRPB, SOCS3, SPAST, SPG11, SPINK2, SPTA1, SRC, SS18L1, ST8SIA2, STAC3, STAT5B, STC2, SYCE1, SYNJ1, SYNPO2L, TAOK3, TARDBP, TAS2R45, TBC1D24, TBX1, TCF12, TDRD12, TFAP2A, TGFB1, TH, TIMM13, TLN1, TLR4, TLR9, TMF1, TNC, TNNI3, TOGARAM1, TP53INP2, TPBG, TRA2B, TRIM32, TRIM68, TRPC3, TRPM4, TRPV6, TTC19, TTI2, TUBA1A, TUBB, TUBB6, TUBGCP6, TWF1, TWIST1, TYROBP, UBA1, UBE2V1, UBE3A, UBQLN1, UBQLN2, UIMC1, UMOD, USF2, USP24, VAMP7, VAMP8, VAV2, VTN, WAC, WDR13, WDR33, WFDC11, WIZ, WNK4, WNT8A, YLPM1, ZBP1, ZBTB32, ZFC3H1, ZFP36L1, ZGRF1, ZHX3, ZNF683, ZNRF1, ZYX

Column: mmc5.xlsx-h_all_v2022_1_Hs_symbols-Unnamed_368
Genes (526): A4GNT, AADAT, AAK1, AAR2, ABCA4, ABI3, ABL1, ABL2, ACE2, ACSL1, ACVR1B, ADAMTS12, AHCTF1, AIF1L, AK4, ALKBH8, ALMS1, AMN1, ANAPC1, ANG, ANGPT1, AP2M1, AP3B1, AP3B2, API5, APLP2, APOA4, APOB, APP, AQP11, AQP8, AR, ARHGAP20, ARHGAP24, ARHGEF26, ARL13B, ARL3, ARL4D, ARL6IP4, ASB2, ATF6, ATM, ATP1A4, ATP6V1A, AVP, AVPR1A, AXIN2, B4GALT6, BAD, BAG6, BANK1, BARX2, BCL7A, BID, BIRC7, BLK, BMERB1, BMP5, BOD1, BRAF, C1QBP, C2CD2L, C3, C5, CA4, CACNA1D, CACNA2D1, CACNB4, CACNG8, CALCR, CAMK2B, CAPZB, CARD9, CASP2, CATSPER3, CAV3, CCL14, CCL17, CCZ1B, CD3D, CD44, CD81, CDC34, CDHR2, CDK5R2, CEP19, CEP295, CERS2, CFAP157, CFAP43, CHCHD3, CHD1L, CHD8, CHRDL2, CIAO1, CIMIP2A, CLASP2, CLEC11A, CLEC7A, CLSTN1, CNTN3, COPS4, CPEB1, CPEB3, CRACR2A, CRLF1, CRTC2, CSRP3, CSTPP1, CX3CL1, CXCL12, CYP2C8, DCAF8, DDI2, DDX28, DDX43, DENND5A, DGAT2, DICER1, DNAAF2, DNAJC3, DRG1, DSEL, DZIP1, E2F6, ECPAS, EDNRA, EFEMP2, EGLN1, EIF2AK4, EIF3D, EIF3E, EIF4A3, ELAVL4, ELK1, ELP2, ENO1, EOGT, EP300, EPC2, ERRFI1, ESYT2, ETNPPL, FANCE, FASLG, FBXL15, FBXO4, FBXO43, FBXO5, FGA, FGF2, FGF6, FGFR4, FHL2, FIG4, FKBP1B, FLNA, FMNL3, FN1, FNTA, FOXA1, FOXB1, FOXK2, FOXP1, FPR1, FPR3, FSCN1, FSHR, FZD1, FZD8, FZR1, GCNT4, GCSAM, GET4, GJA1, GLI2, GP1BB, GPHA2, GPHRA, GPR21, GPR4, GRB7, GRIN2A, GSK3B, GSS, GTF2H1, GTPBP3, GZMA, H2BC12, HABP4, HAPLN4, HAUS7, HELLS, HERC5, HES1, HEXA, HEY2, HIC2, HIF1A, HK2, HMGB1, HNRNPH2, HPN, HPRT1, HR, HSPD1, HYAL2, ID2, IFNA17, IFNA6, IFNA8, IFNB1, IGF1, IHO1, IL11RA, IL12B, IL12RB2, IL18, IL27RA, IL6, IL9R, ING1, ING5, INMT, INSIG1, IPO5, IQSEC2, IRF4, IRS2, ISL2, ITGAM, ITGB1BP1, JAGN1, JARID2, JMJD6, KAT2B, KCNA7, KCND1, KCND2, KCND3, KCNE1, KCNJ8, KCNMB3, KDSR, KIF16B, KIF21A, KIT, KLHL10, KLHL22, KLK3, KLRC1, KLRC2, KRAS, KRT3, L3MBTL3, LAMB1, LAMTOR2, LARP1B, LEP, LGALS2, LGR4, LIF, LIMCH1, LMO7, LRRC4B, LRRTM2, LTBP1, LUC7L3, LY6G6F, MAGED1, MAK, MAOA, MAP2K1, MAP2K2, MAP2K7, MAP3K20, MAP4K3, MAP4K4, MAPK1, MAPK3, MAPK8, MAPKBP1, MARCHF8, MDN1, MEF2C, MICALL1, MINDY1, MIS18BP1, MMD2, MMP19, MMP2, MMRN2, MORC2, MPZ, MRPS27, MT-CO2, MUS81, MUTYH, MX1, MYO18A, MYO9A, NAE1, NCR1, NDUFS3, NEFL, NEK2, NFATC1, NIN, NIPBL, NKX2-2, NLRC3, NME1, NOS2, NPM1, NR1H4, NR2F2, NR4A3, NT5C3A, NTN1, NTRK3, NUDT15, NUDT7, NWD1, OPA1, OPLAH, OPN1MW2, OPRM1, OR1J4, OR1K1, OR2A42, OR2J3, OR2Z1, OR4D11, OR5B2, OR5C1, OR5M11, OR5P3, OR5T2, OTP, OXTR, PACSIN3, PAK3, PAK5, PCTP, PDGFRB, PF4, PFN2, PFN4, PGAP3, PGK2, PHKA1, PHLDA2, PIAS4, PIK3C2A, PIK3CD, PILRB, PIN1, PINK1, PLA2G10, PLA2G4D, PLA2G4F, PLEKHF1, PLP1, PLPP6, PLXNB3, PMAIP1, PNMT, PNPLA3, POF1B, PPM1E, PPT1, PRKAA2, PRKAG2, PRKAG3, PRKAR2B, PRKCA, PRKCD, PRKCE, PRKCQ, PRKRIP1, PROX1, PRRX1, PRTFDC1, PRTN3, PSMD10, PTGDR, PTK2, PTPN2, PTPRF, PYGO2, RAB21, RAB5B, RAD1, RAD23B, RAPGEF1, RAPGEF2, RARA, RBBP8, RBFA, REST, RHOA, RND3, RNF152, ROCK1, RPS3, RRAS, RRP7A, RUFY3, RYK, SAP30, SART3, SCAP, SCN5A, SDCBP, SERPINB10, SERPINF1, SFRP1, SH2B1, SH3BP1, SIAH2, SIRT2, SIRT4, SKA2, SLAIN2, SLAMF8, SLC16A1, SLC25A11, SLC30A10, SLC35D1, SLC37A3, SLC39A8, SLC4A8, SLC7A11, SLC8A3, SLC9A8, SLF1, SLIT2, SMAD3, SMARCB1, SMG1, SMG5, SNPH, SNRPB2, SOX13, SOX8, SPAG6, SPINT1, SPOCK2, SPRTN, SPTA1, SPTAN1, ST8SIA1, STAT3, STAT6, STING1, STOX1, STRA6, STRBP, SULF2, SUMO1, SYAP1, SYK, SYN1, SYNJ2, SYTL1, TAB2, TAOK1, TAS2R46, TBC1D3, TBC1D5, TBCEL, TBX2, TCF15, TCF7L2, TEKT1, THBS1, TIMM10, TMEM108, TMEM38B, TMEM95, TMOD3, TMPRSS3, TNF, TNNT1, TOR3A, TP53, TPCN1, TPCN2, TRIM67, TRIML1, TTLL6, TWNK, TYMS, TYRO3, U2AF1L4, UBA52, UBQLN1, UCN, UFL1, ULK3, USP22, USP36, USP4, USP7, UVRAG, VCL, VDR, VEGFA, VEGFC, VRK2, VWA8, VWF, WAPL, WFDC9, WNK1, WNT8B, WRAP53, XCR1, XIAP, XPC, YBX1, YTHDF3, ZBTB7A, ZFTRAF1, ZNF507, ZNF615

Column: mmc5.xlsx-h_all_v2022_1_Hs_symbols-Unnamed_369
Genes (524): ABCG5, ABHD17A, ACOD1, ACSL3, ACTN1, ACTN2, ACTR8, ADNP, AGO4, AIG1, AKAP4, AKT1, ALDH1A3, AMBP, ANG, ANGPT1, ANKLE2, ANXA1, AP3B1, APAF1, APCS, APOA4, APOB, APOBEC3A, AQP4, AREG, ARG1, ARHGAP11A, ARID1A, ARL2, ARR3, ASB18, ASPN, ATG14, ATP13A2, ATP1A1, ATP1B1, ATP2A1, ATP6V0C, ATP6V1G2, AXL, B4GALT5, BAK1, BARX1, BBS7, BCL11B, BCL2, BDNF, BIRC2, BMP7, BOD1L1, BOD1L2, BPTF, BRAT1, BRCC3, BTBD3, BTK, CAB39, CACNA2D1, CACNB1, CACNG1, CACNG7, CACNG8, CALD1, CALM2, CALR, CAMSAP2, CAMSAP3, CAPZA3, CARD10, CAV1, CBS, CCDC88B, CCL15, CCL18, CCNB1, CCND3, CD19, CD34, CD3E, CD40LG, CDC25A, CDKL3, CEACAM1, CENPL, CEP162, CEP63, CEP85, CEP89, CERKL, CFAP47, CFC1, CFP, CH25H, CHD7, CHMP1A, CHMP2B, CHRM2, CHTOP, CLEC19A, CLEC7A, CLIC4, CLSPN, CNOT6, CNTN5, COG6, CORO7, COX5B, CPEB3, CPTP, CRACR2A, CRACR2B, CRLF2, CRNKL1, CSNK1D, CSNK1E, CTR9, CUL4A, CXCL12, CXCR4, CYP26B1, DAAM1, DDX21, DMAC2L, DNAI1, DOP1A, DPM3, DUSP22, E4F1, EAF1, ECPAS, EEF1E1, EFEMP1, EGFR, EIF2AK2, EIF3F, EIF4A2, EIF4H, ELAC1, ELP3, EPAS1, EPN2, EPPK1, ERRFI1, ETAA1, ETNK2, FAF2, FAIM2, FBF1, FBN1, FBXO7, FERMT1, FGB, FGF19, FGF4, FGF7, FGR, FKBP4, FLI1, FLNB, FLT3, FMR1, FNIP1, FOSL1, FOXF1, FOXO1, FOXS1, FSD1, FYN, FZD4, GABRA1, GALP, GEN1, GJA3, GKAP1, GLI2, GLI3, GLRX5, GMEB2, GOLPH3, GOLPH3L, GP5, GPD1L, GPR35, GPRC5C, GPS1, GRB10, GRIA1, GRIN2C, GRN, GSTA1, GZMB, HAP1, HECW1, HEY1, HFE, HGF, HIP1, HK2, HMGB2, HMGN1, HNRNPH3, HOGA1, HOXA1, HRH1, HSPB1, IBA57, IBTK, IDS, IFIT1, IFNA10, IFNA21, IFNA8, IGF1, IGF2, IGL, IL10RA, IL12A, IL12RB1, IL13, IL27RA, IL6ST, IMMP2L, ING2, ING5, INIP, INS, IP6K2, IPO5, IREB2, IRF1, IRGM, ISL1, ITGB2, JADE2, JAM2, JAM3, JUP, KBTBD13, KCNA10, KCND2, KCNE1, KCNJ9, KCTD21, KDM3A, KIDINS220, KIF14, KIF20B, KIF4A, KIF5A, KLRC2, KRT1, KRT17, KRT4, LAMA1, LAMB2, LARGE1, LATS1, LCLAT1, LGALS1, LGALS3, LGALS9, LGMN, LGR4, LLGL2, LMTK2, LPO, LRG1, LRIF1, LTBP2, LY6H, LYN, MACF1, MAIP1, MAOB, MAP2K2, MAPK3, MARK1, MAST2, MCEE, MED22, MED31, MEIS2, MEN1, METTL4, MFRP, MLST8, MMP3, MNAT1, MT-CO3, MTMR3, MTTP, MX2, MYC, MYO5C, MYO9B, MYRFL, NAGPA, NANOS2, NCAPH2, NCDN, NDEL1, NDST1, NDUFAF3, NDUFV1, NEK8, NEO1, NEUROD1, NEUROG1, NFATC4, NIBAN2, NKD2, NKX6-1, NLRC5, NLRP14, NLRP2, NME5, NOP53, NOS3, NPC1, NR1D1, NR1H4, NR5A2, NRARP, NT5M, OBSL1, OPRD1, OR10H5, OR14J1, OR1K1, OR2A5, OR2AT4, OR2V2, OR5AR1, OR5B12, OR8G5, OTUB2, OXT, PABPC1, PALM, PAM, PATZ1, PDE1A, PDE1B, PDK2, PENK, PGM1, PGM2, PGP, PHF8, PHKA2, PIK3C2B, PIK3C3, PIN1, PIP4K2C, PKD1, PKM, PLCB3, PMF1, PML, POLB, PPM1D, PREX1, PRKAG1, PRKD1, PRKD2, PRKG2, PRMT9, PRNP, PROC, PRXL2A, PSMB11, PSMD10, PSMD4, PTEN, PTGDS, PTGES, PTPN6, PTPRN, RAB13, RAB21, RAB3GAP1, RAB44, RABL3, RAP1GDS1, RARA, RARB, RBL1, RBM15, RECQL5, RFX3, RHOA, RHOD, RIMS3, RIN3, RIPOR2, RMND5A, RNF128, RNF144A, RNF169, ROCK2, ROR1, RPA2, RPE65, RPL10A, RPP21, RPS6, RPS6KA5, RRAS, RTKN, RUSC1, S100A10, S100G, SACM1L, SCT, SEC31A, SEPTIN7, SERPINB11, SF1, SHB, SIRT1, SIRT2, SLC10A7, SLC18A1, SLC1A1, SLC30A5, SLC34A1, SLC39A4, SLC41A3, SLC6A9, SLC8B1, SLIT2, SLITRK5, SLITRK6, SMAD1, SMAD4, SMARCA4, SMARCC1, SNRPC, SNW1, SNX14, SOX9, SPP2, SPTAN1, SPTB, STAT5B, STAU2, STIMATE, STING1, STK32A, STX2, SUSD4, SYAP1, TACR1, TAF6, TAF9B, TANC1, TAS2R30, TBC1D3H, TBC1D7, TBX5, TCAP, TCF21, TFEB, TFEC, TGFB1, THOC1, TIMM9, TINF2, TLN2, TLR10, TLR3, TMED4, TMEM175, TMEM38B, TMOD4, TNFRSF1B, TNNT2, TNRC6B, TP53, TP53BP1, TPTE2, TRAF6, TRERF1, TRIM26, TRIM36, TRIM55, TRIM59, TRIM72, TSPO, TTPA, TUBA3E, TULP1, TWIST1, TYW1, U2AF1L4, UBASH3B, UCHL5, UFSP2, UMODL1, USP25, VEGFA, VEGFC, VEGFD, VGF, VIL1, VIM, VLDLR, VPS29, VPS33B, WNK4, WNT1, WNT10B, WNT2, WRNIP1, WT1, XCL1, XPO4, ZBTB11, ZDBF2, ZDHHC17, ZNF25, ZNF841, ZZZ3

Column: mmc5.xlsx-h_all_v2022_1_Hs_symbols-Unnamed_370
Genes (514): ABCD2, ABCG8, ABHD1, ABL1, ABRAXAS2, ACSL4, ACTA1, ACTL6A, ADGRB1, ADGRL3, AGXT2, AHSG, AIF1L, ANAPC5, ANGPT1, ANGPTL2, ANKRD27, ANXA1, ANXA2, ANXA8L1, APOBEC3A, APOBEC3F, APOLD1, APP, AQP3, ARHGAP18, ARHGAP21, ARL3, ARRB2, ASPH, ASPM, ATF5, ATG5, ATOH7, ATP11B, ATP13A2, ATP13A4, ATP2A2, ATP6V0A1, ATP7A, ATXN2, AVPR1A, BAD, BAG5, BBS4, BCKDHA, BCL11B, BHMT, BICRAL, BTK, C15orf62, C3AR1, CACNB2, CACNG1, CACNG6, CACNG7, CADM2, CALM1, CALR, CARD11, CASP7, CAV1, CAV3, CBX6, CCAR2, CCDC22, CCL1, CCL11, CCL19, CCNB2, CCNB3, CCNE1, CCNJ, CCR2, CCT5, CD36, CD3G, CD47, CDC25B, CDC42, CDC73, CDK5RAP3, CDKL3, CENPE, CERS6, CFAP74, CFI, CHCHD6, CHD7, CHMP7, CILK1, CIMAP1D, CLIP3, CNBP, CNOT1, CNOT7, COLQ, CORO1C, CPAP, CPEB3, CPXM1, CSNK1D, CXCR5, CYSTM1, DBNL, DCUN1D4, DCXR, DENND2A, DERL2, DKK1, DLL1, DNAH7, DRAXIN, DTNBP1, DYDC2, EBF1, EGF, EIF3G, EIF4G1, ELL2, ELOC, ENO2, EPHA3, EPO, ESYT2, EXOSC2, EXOSC9, EZR, F11R, F2R, FANCB, FASTKD2, FAT1, FBP1, FBXL17, FCER1A, FCGR2A, FDXACB1, FEZ1, FGF8, FKBP1A, FLII, FLNA, FOXA2, FOXH1, FOXJ3, FOXL2, FOXO1, FOXO3, FYCO1, FZD8, GAA, GABRA2, GAPDH, GAS6, GATA1, GBA2, GHRL, GIT1, GJA4, GJB2, GLI3, GNA12, GNL3, GOLGA8A, GP9, GPAT3, GPR22, GPS1, GRB14, GSTM1, GUCY1A2, H1-5, HACE1, HAUS3, HAUS7, HCK, HDAC4, HDAC9, HGF, HHEX, HINFP, HLA-G, HMCES, HMGB3, HMGCR, HNRNPK, HOXA2, HRG, HSD17B4, HSF1, HSP90AA1, HTR5A, ICAM1, IDUA, IFI35, IFNA1, IFNA13, IFNB1, IFNG, IGF1R, IGF2R, IGLL1, IHO1, IKZF3, IL10RB, IL12B, IL13, IL17RB, IL17RC, IL20RA, IL7, ILK, IMP3, IMPACT, INPP4B, INSM1, INSR, IPO4, IQGAP1, ISL1, IST1, ITGA2, ITGA5, JAGN1, JAK2, JAM3, KBTBD13, KCNAB1, KCNB1, KCND3, KCNF1, KCNH1, KCNH7, KCNJ10, KDM4A, KDM6B, KIF23, KIF5B, KLRC3, KMT2D, KNG1, KRT39, KRT5, L3MBTL1, LAMA1, LAMB2, LAMC1, LAMP5, LBX2, LCN1, LGALS2, LGALS4, LIN28B, LLGL1, LMNA, LNPEP, LONP1, LRP1, LRRC19, LUM, MAK, MAP2K7, MAPK1, MAPK11, MAPK7, MARK3, MASTL, MDH1, MEN1, MET, METTL3, MIER1, MMP3, MNMIP1, MPI, MRM1, MRPL16, MT-CYB, MTMR2, MUL1, MVK, MYH3, MYO19, MYO6, MYOCD, NANOS1, NAPEPLD, NAT10, NBL1, NCSTN, NDFIP1, NDUFS4, NEDD4L, NEUROD2, NFATC4, NFE2, NFE2L2, NFKB1, NHERF4, NLGN3, NODAL, NPAT, NPM1, NPRL3, NPSR1, NRN1, NT5C3B, NTF3, NUDT7, NUP214, NUP42, OCEL1, OGDHL, OR10C1, OR10G7, OR13A1, OR2A5, OR2L13, OR2T27, OR52B2, OR5AN1, OR6A2, OXTR, P3H1, PABPC4, PACSIN3, PAFAH1B1, PCSK1, PDE12, PDE5A, PDGFRA, PDK4, PDPK1, PDXP, PHF8, PHKB, PI4KB, PICK1, PIGW, PIK3C2G, PIN1, PINK1, PKD2, PKLR, PKN1, PLA1A, PLA2R1, PLAA, PLAT, PLCL2, PLEC, PMPCA, PNP, PNPLA3, POLR3K, PPP3CA, PPP6R1, PPT1, PRIM1, PRKACA, PRKAG2, PRKCE, PRKCZ, PRKN, PRKX, PRTN3, PSEN1, PSMB4, PTGS2, PTPN11, PXT1, PXYLP1, RAB27A, RAB34, RAB7B, RAC3, RAD9A, RARG, RBL2, RELN, RGCC, RGP1, RHBDD3, RHOA, RNF135, RNF185, RNF31, ROPN1L, ROR2, RPA2, RPE65, RPS3, RPS6KB1, RPS7, RPTOR, RPUSD3, RREB1, SACK1D, SACS, SCARB1, SCNN1B, SCRN1, SDC4, SDCBP, SEC31B, SEMA5A, SEMA6D, SERPINB12, SF1, SHANK2, SHARPIN, SIAH3, SIGLEC16, SIRT1, SIRT2, SIX1, SLC18A2, SLC22A3, SLC23A2, SLC26A6, SLC39A5, SLC43A1, SLC6A11, SLURP2, SMAD2, SMARCAD1, SMARCC2, SMG5, SMOC2, SNAI2, SNRPD1, SNX5, SOSTDC1, SOX18, SPDYC, SPOCD1, SPOCK1, SPTB, SPTBN1, SRC, SRGAP2, STAT6, STK4, STMP1, STOML2, STON2, SYTL1, TAF1, TAS2R19, TBC1D8B, TBL1XR1, TBX6, TCAF2, TEAD4, TFAP2B, TFPT, TGFB2, TIMELESS, TIMM8B, TIMP4, TLR4, TMEM119, TMOD3, TNFRSF14, TNFSF4, TNNT3, TNR, TP53BP2, TRA2B, TRAK1, TRAPPC14, TREM2, TRERF1, TRIM10, TRIM29, TRUB2, TTI1, TUBA1C, TUBA4A, TUT1, TXN, UCN, UIMC1, UQCRQ, VAMP3, VAV1, VIL1, VIT, VLDLR, WDR41, WDR73, WDR77, WDR91, WFS1, WNK1, WNK3, WNT11, WNT3, WNT4, WNT5A, WNT7A, WRN, XPO7, XRCC6, YWHAB, ZBTB7A, ZDHHC2, ZDHHC7, ZFPM2, ZIC3, ZNF335, ZNF493, ZNF777

Column: mmc5.xlsx-h_all_v2022_1_Hs_symbols-Unnamed_371
Genes (524): ABCB9, ABCC1, ABI3, ACO1, ACP4, ACVR1, ADAM22, ADIPOQ, ADTRP, AGRN, AGTPBP1, AGTRAP, AHNAK, AKIRIN2, ANAPC11, ANAPC2, ANAPC7, ANKRD1, ANKRD23, ANO9, ANPEP, ANXA2, APCS, APOA1, APOBEC3F, APOE, APOH, ARAF, ARHGAP21, ARHGAP35, ARK2C, ARL6IP1, ASB14, ASCL1, ASH1L, ASIC2, ATF5, ATF6, ATP1A1, ATP7A, AVPR1B, AVPR2, AZI2, B2M, BAP1, BCAR1, BCAR3, BLM, BMP2, BMPR2, BOD1, BOD1L2, C1GALT1C1, C1QTNF12, C2CD3, C5AR1, CACNB3, CACNG6, CALM3, CAMK1, CANT1, CAST, CAV2, CBX5, CCDC51, CCL2, CCL20, CCL21, CCL3L3, CCND1, CCNF, CCNJL, CCR2, CD247, CD36, CD44, CDC25C, CDC40, CDIN1, CDK12, CDT1, CEACAM1, CECR2, CELF4, CENPE, CEP19, CERS3, CHD7, CHMP2A, CHMP4A, CHMP6, CIC, CITED1, CLEC9A, CNIH2, CNOT7, CRB2, CSRP3, CUL4A, CXCL17, DAPK2, DAZ3, DDR2, DDX60, DEK, DHTKD1, DICER1, DIP2A, DKK1, DLL1, DMRTA2, DNAJB2, DNAJC1, DOT1L, DPF3, DPH3, DTD1, DVL1, DYNC2H1, EEF2K, EGFR, EIF4A3, EIF4E, EIF4ENIF1, EIF5, EIF6, ELAPOR1, ELMO3, ELMOD2, ENO3, ENPP1, EOMES, EPM2A, ERAL1, ERCC1, EXPH5, FADS6, FAM162A, FANCF, FBXL22, FBXO11, FCER1G, FCGR2B, FGA, FGF10, FGF9, FGR, FHDC1, FHOD3, FIBIN, FLNC, FOXJ1, FOXO3, FUZ, FXYD7, G6PC1, GAB2, GABRA3, GATA1, GATA3, GATAD1, GCNT3, GDF15, GDF6, GOLGA4, GPIHBP1, GPM6A, GPS2, GRAMD4, GSTM2, HACD3, HADH, HAO1, HAS1, HCFC1, HCN1, HECW2, HES1, HIF1A, HIF1AN, HLX, HMGCS1, HMGCS2, HMX3, HNF4A, HNRNPL, HOXA3, HS3ST5, HSPA1A, HTR6, HTT, IBTK, IDNK, IDO1, IFI16, IFNA14, IFNA2, IFNAR1, IFT81, IK, IL11RA, IL12RB1, IL13, IL15, IL16, IL1A, IL4I1, IL6, IL7R, INPP5F, INPP5J, IRAG2, IRF2BP2, IRGM, IRS1, ITGAV, ITGB1, ITGB1BP2, ITSN1, KCNA2, KCNAB2, KCNC1, KCNG1, KCNJ1, KCNJ11, KCNRG, KCNV1, KDM3A, KDM4A, KHDRBS2, KIF1B, KIF2C, KIF5C, KIFAP3, KIZ, KLK5, KLRD1, KRT6A, KRTAP13-4, KYAT1, LAMTOR2, LGALS7, LGALS9, LGMN, LHFPL4, LIPG, LMTK2, LPCAT1, LPCAT2, LPL, LRRC55, LTA, MAL, MAP1B, MAPK1, MAPK3, MAPK8, MAPKAPK2, MARCHF7, MBOAT4, MDH2, MERTK, MGMT, MIA3, MLXIP, MON2, MRPL14, MT3, MTF2, MYD88, MYH4, MYO18A, NANOS2, NBN, NCAM1, NCS1, NCSTN, NDUFS5, NECAP1, NF1, NFIB, NLE1, NLGN2, NLRP1, NOL10, NOTCH1, NPPA, NPTX1, NR0B1, NR5A1, NRG1, NRP1, NRTN, OBI1, OCRL, OGFOD1, OLR1, OPRPN, OR10G2, OR14A16, OR2I1, OR2L13, OR2M4, OR2T35, OR4D10, OR4Q3, OR5H6, OTP, P2RX1, PACS2, PAK2, PAPOLG, PARD6A, PCBP3, PCDH7, PCYT1A, PDGFRL, PDLIM4, PDX1, PDZD11, PENK, PERP, PHACTR4, PHKG1, PIAS1, PICK1, PIGP, PIK3C3, PIP5K1A, PKD1, PKHD1, PLA2G1B, PLA2G4C, PLCB3, PLXNA3, POLR1D, POMC, POP5, PPARG, PPP1R42, PPP2R2A, PPP3CB, PRDM1, PRDM9, PRKACA, PRKACB, PRKCE, PROC, PRODH2, PRPF40A, PSAP, PSEN1, PSMC2, PTEN, PTK2B, PTPRB, PTPRS, PYCARD, QRSL1, RAB11FIP2, RAB20, RAB27B, RAB2B, RAD17, RAPGEF1, RAPGEF2, RAPGEF6, RB1, RHOB, RHOG, RIMS1, RIPK2, RNF113A, RNF223, RNF40, RNF7, RPS15, RRAGC, RSPH6A, RTEL1, RYBP, S100A11, S100A2, SALL3, SCAP, SCRIB, SCT, SEC24B, SELENOS, SEM1, SEPTIN4, SEPTIN6, SERPINA1, SERPINB11, SERPINB13, SERPIND1, SERPINF1, SERPING1, SETMAR, SH3KBP1, SH3RF3, SIRT1, SKIL, SLAMF1, SLC17A8, SLC18A3, SLC1A1, SLC23A1, SLC30A2, SLC37A3, SLC39A12, SLC4A5, SLC4A8, SLC6A12, SLC7A5, SLCO1C1, SMAD3, SMARCD1, SMG9, SMPX, SNRPD2, SNW1, SOCS2, SOCS3, SOCS5, SORT1, SPATC1L, SPECC1L, SPOCK1, SPOCK2, SPTBN1, SPTBN2, SPTBN4, SRC, SRF, SSC5D, ST6GALNAC4, STAB1, STAP1, STK11, STX3, SV2A, SYN3, SYVN1, TAF2, TAOK3, TAS2R20, TBC1D14, TBC1D19, TBC1D4, TBX19, TBX3, TCAP, TCF7L2, TEF, TEX14, TFR2, TFRC, TGFB3, THEM5, TIPE3, TJAP1, TLN2, TLR3, TMCC1, TMEM135, TMEM70, TMOD2, TMPRSS13, TNFRSF4, TNFSF11, TONSL, TP53, TP73, TPM1, TRAPPC12, TREM1, TRIM25, TRIM31, TRIM32, TRIM52, TRPV4, TTC29, TTLL4, TULP1, TWNK, TWSG1, TXNL4A, TYR, UBR1, UFD1, ULK1, UNC50, UPF2, VAMP8, VAV2, VPS37B, VPS4B, VRK1, VTN, WDR43, WDR48, WNK1, WNK2, WNK4, WNT1, WNT2B, WNT3, WNT5A, WNT8A, WWTR1, XRCC1, YWHAG, ZBTB48, ZCCHC13, ZDHHC17, ZDHHC6, ZFP36L2, ZMYND10, ZNF438, ZNF830, ZP1, ZW10, ZZZ3

Column: mmc5.xlsx-h_all_v2022_1_Hs_symbols-Unnamed_372
Genes (519): ABCB10, ABLIM3, ACVR1, ACVR1B, ADAMTSL4, ADGRV1, ADIPOQ, ADRA2A, AEN, AGBL4, AHR, AK1, AKAP13, AKT1, ANKS1A, AOX1, APAF1, APP, ARAF, ARF4, ARF5, ARHGAP21, ARHGAP23, ARHGEF28, ARNT, ASAH1, ATM, ATP13A2, ATP1A2, ATP2A3, ATP5F1D, ATP6V0D1, ATP8A2, ATXN7, B3GAT3, B3GNT7, B4GALT1, BABAM1, BAX, BCAR1, BCL11A, BCL2, BCL6B, BMP4, BRAF, BRCC3, BRIX1, BUB3, C1QA, CA3, CACNB4, CADM1, CALR, CAMK2A, CAMKK1, CARMIL1, CASP1, CASP8, CATSPERB, CAV2, CBR4, CBX7, CCL13, CCL19, CCL2, CCL21, CCL23, CCL3, CCNG1, CD274, CD40, CD5L, CD70, CD99L2, CDK5R1, CDKN2AIP, CELA1, CELA2A, CELF4, CEP131, CEP57, CHD5, CHMP2B, CISD1, CLASP2, CLCF1, CLEC4D, CLEC6A, CNOT2, CPNE8, CRB2, CREBZF, CYB5R4, CYRIB, DAZ2, DAZAP2, DDX41, DHFR2, DIABLO, DISC1, DKK4, DNAAF19, DOP1A, DPY19L4, DRC2, DROSHA, DTNBP1, DUSP29, DYNC2H1, EGLN1, EGR1, EHD4, EIF2AK1, ELAPOR1, ELP2, EMC10, EOGT, EPHA4, ERCC2, FAM170A, FAM8A1, FANCG, FARSA, FCGR1A, FCGR3A, FGB, FGF10, FGFR1, FKBP4, FMO1, FOXF1, FUT7, FXYD4, FXYD6, FZD1, FZD3, FZD7, GABBR1, GABBR2, GABRA4, GBP1, GGA2, GGA3, GGNBP2, GJA5, GJC3, GLUL, GP1BA, GPER1, GPSM2, GREM2, GRHL3, GRIA1, GRIN1, GRN, GSTK1, GSTM4, H1-1, H1-7, H2BC11, HAS2, HCLS1, HECTD3, HERPUD1, HHEX, HK2, HLA-F, HMGB1, HMGCS2, HMOX1, HMSD, HNF1B, HNRNPU, HOXA4, HPX, HSPA1A, HSPA1B, HSPA9, HTT, HYAL2, IFI35, IFIT1B, IFNA16, IFNA4, IFNG, IGSF9, IHO1, IL12B, IL12RB2, IL15, IL18, IL1A, IL1B, IL9, IMPACT, INCA1, INHBB, INPP5E, INTS6L, IRAK1, IRF2, IRGM, ITGB1, ITGB3, ITM2C, KALRN, KAT2B, KCNA5, KCNC2, KCNH1, KCNJ12, KCNJ2, KCNK2, KCNMB4, KCNQ5, KDM1A, KDM3A, KEAP1, KLHL17, KLHL41, KMT2A, KRAS, KRT17, KRT19, KRT6B, L3MBTL1, LARP4B, LGALS1, LGALS8, LIN7B, LIPA, LIPH, LITAF, LMTK2, LTA, LY9, MACROH2A1, MAP1A, MAP2K1, MAP2K2, MAP4, MAPK3, MAPK9, MAPKBP1, MARCKS, MATK, MBP, ME1, MED28, MEIOC, MEMO1, MEX3D, MGA, MICALL2, MLC1, MLYCD, MNS1, MRPS26, MTM1, MTOR, MYH8, MYH9, MYLIP, MYLK2, N4BP1, NAIP, NCBP2, NCF1, NDN, NDUFS6, NGF, NHS, NKX2-8, NLRP1, NLRP7, NOTCH3, NPPB, NR1H2, NSF, NSG1, NTMT1, NTNG1, NUDCD3, NUMA1, NUPR1, OLR1, OPHN1, OR14A16, OR2A2, OR2A7, OR2S2, OR2T29, OR4A47, OR4D2, OR4D9, OR52E1, OR6T1, OSBP, P2RX2, P2RX3, PALLD, PAPLN, PARVB, PCSK2, PDE1C, PDGFC, PDGFRB, PDPK1, PDZK1, PELI1, PFKFB1, PGAM1, PHF20L1, PHKG2, PI3, PIGS, PIGW, PIK3CA, PIP4P1, PIP5K1C, PIWIL1, PKD2, PKN2, PKP4, PLA2G2F, PLA2G4A, PLEKHA1, PLK1, PLPP2, PLXNA4, PNOC, POLR2L, POMZP3, PON1, PPARA, PPEF2, PPP1R26, PPP3CA, PPP4R1, PRKACA, PRKACG, PRKAR1A, PRKD2, PRKN, PROS1, PROZ, PRPF18, PRSS1, PSG9, PSMG2, PTGIS, PTGR1, PTPRD, PURA, RAB13, RAB21, RAB3GAP1, RAB41, RAB5C, RAB9A, RAC3, RAD21, RAPH1, RBBP8, RBM47, RERG, RIF1, RMC1, RNASEH2B, RNF20, RNF207, RNLS, ROCK2, RPL17, RPS20, RSPH9, RTF1, RTP5, RUFY2, RUNX1, S100P, SACK1D, SAMHD1, SARM1, SART3, SAXO6, SCAF8, SCNM1, SCTR, SDK1, SEC24B, SEH1L, SEMA3F, SEMA5B, SERPINB2, SERTAD1, SETMAR, SFRP1, SGSM2, SH3RF1, SHANK1, SHANK3, SHCBP1L, SIRT1, SIRT2, SIRT6, SKP1, SLC11A1, SLC12A8, SLC15A2, SLC1A3, SLC22A1, SLC23A2, SLC24A5, SLC25A38, SLC30A3, SLC35B2, SLC38A4, SLC6A13, SLC6A9, SLF1, SLITRK6, SMAD1, SMAD4, SMARCD2, SMN1, SMO, SNAI2, SNRPD3, SNW1, SNX19, SPC24, SPG11, SPP1, SPTBN2, SRC, STAT3, STIL, STK11, STK26, STMN1, STX4, SUPT3H, SV2A, SYNJ1, SYT11, TACO1, TAF4, TARDBP, TAS2R50, TBC1D10B, TCOF1, TDRD12, TENT4B, TESC, TET1, TFAP2A, TGFB1, TGFBR1, TIAM2, TIFAB, TLX2, TMEM130, TMEM38A, TMEM95, TNC, TNF, TNFSF11, TNFSF4, TNKS, TP73, TPM2, TPRN, TPST1, TPT1, TRIM67, TRMT1, TRMT2B, TRPV2, TSLIG3B, TSPO, TTLL12, TUT7, TYRO3, UBA52, UBASH3B, UBE2A, ULK2, USO1, VASH1, VCAM1, VENTX, VPS11, VPS18, VPS35, VSIR, VSNL1, VWF, WAS, WNT1, WNT2, WNT2B, WNT5A, WNT7B, WNT9A, WRNIP1, WWTR1, XCR1, YEATS2, YTHDC1, YWHAH, ZC3H8, ZDHHC20, ZDHHC3, ZMYND8, ZNF423, ZNF451, ZNF485, ZXDA

Column: mmc5.xlsx-h_all_v2022_1_Hs_symbols-Unnamed_373
Genes (517): ABCA2, ABCA5, ABL1, ABRAXAS2, ACOD1, ACSS2, ADAM22, ADCK5, ADGRA2, AGO2, AHNAK, AKT1, ALDH9A1, ALKBH8, ALS2, AMBP, ANGPT1, ANTXR1, ANXA3, APLN, APPL2, APRT, AQP4, ARF6, ARHGAP44, ARHGAP9, ARID2, ARMC2, ARNT, ASCL1, ATP1A3, ATP5PO, ATP6V0B, ATP7A, ATP8B4, AURKB, AVPR2, BAG4, BDKRB1, BFSP2, BGLAP, BICD1, BIRC2, BLVRA, BMP5, BMP7, BMPR1A, BMX, BNIP2, BST2, BTG2, C1QTNF12, C3AR1, CA2, CACNG1, CALR, CAMK2D, CAMK2N2, CAMSAP3, CANX, CASP4, CAV1, CAV3, CBARP, CCDC66, CCL11, CCL22, CCL3L1, CCNG1, CCNG2, CCR2, CD180, CD40, CD74, CD80, CD8A, CDC14B, CDC20, CDC42, CDK13, CDS2, CDT1, CEACAM1, CFL1, CHD5, CHD7, CHMP7, CHORDC1, CHTF18, CILK1, CLCF1, CLEC4G, CLIP3, CNOT3, COG1, COL7A1, CPEB3, CRB1, CRB2, CRBN, CREB1, CSRP3, CTNNBIP1, CXCL11, CXCR2, DBNL, DCDC2, DCLK1, DCLK3, DDIT4, DGAT2, DGKE, DHFR2, DKK1, DLGAP5, DUSP4, EHD3, EIF5A2, ELANE, EMC1, ENDOD1, ENPP7, EPHA7, ERCC2, EVL, EXOSC4, FABP9, FAM20A, FAS, FASLG, FBXO31, FBXO7, FBXW5, FCGR3B, FERMT3, FGD4, FGF4, FGFR3, FKBP14, FLNA, FMO2, FNTA, FOS, FOXF2, FOXG1, FOXJ3, FOXM1, FOXN1, FRRS1L, FXYD5, FZD9, GABRA5, GAP43, GATA2, GATA4, GBF1, GCH1, GCNT4, GDPD1, GEMIN7, GFM1, GHRL, GJA8, GJB3, GLDN, GLRA1, GLYR1, GNG5, GNPAT, GPC4, GPM6A, GPR132, GPRC6A, GPS2, GRB2, GRIN2A, GSTP1, GSX1, HAS3, HDAC1, HDAC2, HDAC4, HDAC9, HDGFL3, HES5, HEY2, HIC2, HIF1A, HIGD1A, HLA-G, HMGB2, HMOX1, HMOX2, HOOK1, HOXA1, HOXA5, HOXD1, HSD17B6, HSF1, HSP90AB1, HSPA1B, HSPA8, ID1, IFNA17, IFNA5, IFNB1, IFNK, IFNW1, IFT122, IGF1, IKBKG, IL12RB1, IL13, IL15RA, IL18BP, IL1B, INS, INTS13, IRF3, ITGA6, ITGB3, ITPR1, JAK2, KARS1, KAT2A, KCNB1, KCNC3, KCNH2, KCNIP4, KCNJ13, KCNJ2, KCNQ1, KIF13B, KIF18A, KLK6, KLRG1, KPNA1, KRT7, LAMB3, LAMTOR2, LARP4B, LARP6, LCP1, LEMD2, LGALS3, LGALS9, LILRA4, LONRF3, LPAR4, LRRC26, LUC7L, MAD2L1BP, MAP1B, MAP1LC3B, MAP2K2, MAP3K20, MAPK13, MAPK15, MAPRE3, MARCHF11, MARS2, MAST3, ME2, MEF2A, MEIS3, MFSD2A, MKNK2, MLC1, MORC2, MRPS24, MRPS27, MSH6, MTIF3, MTMR4, MYC, MYLK, MYO1E, NANOS1, NANOS3, NCAM2, NCK2, NCS1, NDC1, NDEL1, NDRG2, NDUFC2, NDUFS8, NEB, NECTIN2, NEDD4, NELFE, NF2, NGFR, NHERF4, NLRP1, NLRP2B, NLRP9, NMNAT2, NOD2, NOG, NOL3, NONO, NOTCH4, NOX4, NPC1L1, NPPC, NTRK1, NUP107, NUP85, OR10P1, OR10V1, OR4C45, OR4D5, OR4F15, OR5H2, OR6J1, ORMDL1, P2RX1, P2RX4, PASK, PCBP4, PCDHGC3, PCGF2, PCYOX1, PDE2A, PDGFC, PDHA1, PDK1, PDLIM2, PENK, PFKL, PGLYRP1, PIGQ, PIK3C2G, PIK3CA, PIK3CB, PILRB, PIM3, PINK1, PIR, PKHD1, PLA2G5, PLEKHG3, POR, POU5F1, PPARG, PPM1F, PPOX, PPP3CA, PPP3CB, PRDM13, PRKAA1, PRKACB, PRKCQ, PROP1, PRR5, PRR5L, PRRC2C, PRSS2, PSMB11, PSMB3, PSMB9, PTBP2, PTH, PTPRF, PXN, PYCARD, RAB2B, RAB44, RAB8A, RAB8B, RABGAP1L, RAC1, RAD23A, RB1, RBM15, RCOR1, RDX, RGMA, RGS18, RGS2, RHAG, RHBDF1, RHOA, RNF149, ROBO4, ROCK2, RPF1, RPL22L1, RRS1, RTF1, RTN4R, RYBP, SATB2, SCNN1B, SDR16C5, SELENOS, SEMA3E, SEMA4A, SEMA6A, SENP6, SERPINB3, SERPINB6, SERPINE1, SETD2, SH3BP1, SHB, SIN3A, SIRT2, SKAP1, SLC11A2, SLC13A5, SLC15A4, SLC22A3, SLC23A1, SLC26A5, SLC30A4, SLC30A6, SLC39A5, SLC4A3, SLC7A1, SLC8A2, SLC9A7, SLCO4C1, SLITRK2, SLMAP, SLN, SMAD2, SMAD4, SMAD6, SMARCAD1, SMARCD3, SMN2, SMPD3, SNAI1, SNAPIN, SNCAIP, SNRPE, SNW1, SNX12, SNX3, SORCS3, SPACA1, SPDYE4, SREBF1, SRF, SS18L1, STK31, STX1A, STXBP4, SUMF1, SYK, SYNJ2, SYPL2, TACSTD2, TAF4B, TBC1D2, TERF1, TFAP2B, TGFA, TGFBR2, TIAM2, TLE6, TMCC1, TMF1, TNF, TNFRSF11B, TNFRSF21, TNRC6C, TOP1, TPBG, TPM3, TRAPPC12, TRAPPC4, TRERF1, TRIP11, TRIP6, TRPM8, TRPV1, TRPV4, TTBK1, TTLL7, TULP3, TXN, UBE2B, UBE2T, UHRF1, UQCC2, USF1, USP36, USP42, UTS2R, VAMP4, VAV2, VPS11, VPS18, WAS, WASF1, WIPF2, WNT10B, WNT11, WNT2, WNT5A, WNT7A, WNT9B, WRAP73, YIPF6, YTHDF2, ZBTB1, ZBTB9, ZEB1, ZMIZ1, ZNF462, ZNF544, ZNF592, ZP2, ZYG11B
